Paper: PMC5564755
Source: Rummagene, which extracts columns of genes from supplementary tables. Genes are given as human symbols even where the study used another organism, and not in the table's order.

Column: oncotarget-08-49133-s003.xlsx-Table_S3-Table_S3_Summary_of_functional_characteristics_of_partner_genes_for_novel_fusion_transcripts
Caption: fusion transcripts in prostate tumors, their biological roles are not obvious. As shown in **Supplementary Table 3**
Genes (20): ACER3, ACSS1, APMAP, B3GNT6, CPNE4, CTBP1, DSCC1, FAAH, KCTD1, NSUN4, PXDN, SACK1H, SMAD6, SPON2, SSBP2, TAOK2, TMEM219, ZNF432, ZNF551, ZNF841

Column: oncotarget-08-49133-s002.xlsx-Table_S1-Unnamed_1
Caption: transcripts could be found in similar proportions as in the 44 tumor-benign sample pairs (**Supplementary Table 1**)
Genes (12): ACER3, ACSS1, DSCC1, KCTD1, NSUN4, SACK1H, SMAD6, SPON2, SSBP2, TMEM219, ZNF551, ZNF841

Column: oncotarget-08-49133-s002.xlsx-Table_S1-Unnamed_2
Caption: transcripts could be found in similar proportions as in the 44 tumor-benign sample pairs (**Supplementary Table 1**)
Genes (10): APMAP, B3GNT6, CPNE4, CTBP1, FAAH, IQANK1, PXDN, TAOK2, ZNF432, ZNF776
